Paper: PMC9363310
Source: Rummagene, which extracts columns of genes from supplementary tables. Genes are given as human symbols even where the study used another organism, and not in the table's order.

Column: 415_2022_Article_11161.nxml--Nearest_Gene
Caption: We collapsed BMI during childhood into four windows: birth (birth–6 weeks inclusive), infancy (3 months–**1**)  Single–Nucleotide Polymorphisms (SNPs) associated with BMI at various time epochs during early lifeP valueHHEXADCY5CCNL1EHBP1L1GPSM1SH2B3DLG4ESR1HHIPTNNI3KADCY3EFCAB8MLXIPLOPRM1GLPR1SCGB1A1UBE3DSH3GL3RP11-405A12.2LEPRNR5A2PTCH1KLF14NCOR2RP11-690J15.1PCSK1PLCE1FTOSEC16BFAIM2
Genes (27): ESR1, EHBP1L1, GPSM1, EFCAB8, SH2B3, HHIP, DLG4, SH3GL3, UBE3D, HHEX, OPRM1, FTO, PTCH1, ADCY5, LEPR, ADCY3, SEC16B, PLCE1, PCSK1, KLF14, FAIM2, MLXIPL, NCOR2, NR5A2, TNNI3K, SCGB1A1, CCNL1
